Paper: PMC3043381
Gene lists read by software from the paper's tables and supplementary files (Rummagene). Names were converted to human gene symbols, whatever the organism studied; row order is not kept.

Column: v1.xml-Table_1-Mucin_species
Genes (14): MUC17 MUC8 MUC6 MUC7 MUC20 MUC4 MUC15 MUC1 MUC16 MUC5AC MUC13 MUC12 MUC5B MUC2
